Paper: PMC1621085
Gene lists read by software from the paper's tables and supplementary files (Rummagene). Names were converted to human gene symbols, whatever the organism studied; row order is not kept.

Column: 1471-2164-7-260.nxml--Gene_Symbol
Caption: of cases the RTqPCR data confirmed, and correlated significantly with, the microarray data (Table **6**)  Pearson correlation analysis of selected gene expression changes measured by microarray and RTqPCR with DNA adduct levelsAKR1C3BAXCDKN1AHISTH13DIER3PCNANQO1CYP1B1
Genes (24): AKR1C1 AKR1C3 BLOC1S2 CDKN1A CPM CRADD CRY1 GDF15 GOLGA1 H2BC11 H3C4 H4C2 H4C3 IER3 MAK MGST1 NQO1 PIGF RPS27L SCD STOM SUN1 TAF6L TXNRD1

Column: 1471-2164-7-260.nxml--Gene
Genes (7): AKR1C3 BAX CDKN1A CYP1B1 IER3 NQO1 PCNA

Column: 1471-2164-7-260-S3.xls-MCF7_2-Way_ANOVA-Gene_Symbol
Caption: BaP concentration or exposure time or both (Table 1 and Additional files 2 and **3**)  Additional file 3MCF-7 2-Way ANOVA gene lists. The table lists genes identified in MCF-7 cells by 2-way ANOVA as being significantly (p < 0.05) affected by BaP concentration and exposure time  Click here for file
Genes (106): ABCA5 AGR2 ALCAM AREG ASNS BAIAP2 BAMBI BAX BCAS3 BLOC1S2 BMP7 BTG2 BZW1 CA2 CAV1 CCND1 CCNG1 CDKN1A CEMIP CEP192 CFL2 CLDN4 CPM CRY1 CSMD3 CUX1 CYP1B1 DCAF12 DDB2 DENND11 ELAPOR1 EMP2 EXOC4 FBXO22 FLNA FTMT GCDH GDF15 GSE1 H2BC11 H3C4 H4C2 H4C3 HDAC6 IARS1 IDH1 IER3 IGF1R IGFBP5 IRX1 KLF10 LARGE1 LMNB1 MAK MAN1A1 MCRS1 MGST1 MSMB MTHFD2 MYB NAP1L4 NEBL NET1 NLRP4 NME1 NQO1 NR2F2 NUCLEOLIN OLFM3 PDXK PGD PIGF PIK3C2G PRSS23 PTP4A1 RASA2 RBM3 RHOBTB3 RPS27L SAT1 SCD SEMA3C SHMT2 SIPA1 SLC25A25 SLC39A6 SLC3A2 SLC7A2 SLC7A5 ST3GAL1 STC1 STOM SULT1C2 SUN1 SYN2 SYTL5 TAF6L TARS1 TKT TMSB4X TMSB4Y TRIM16 TSKU TXNRD1 USP34 ZSWIM5

Column: 1471-2164-7-260-S2.xls-HepG2_2-Way_ANOVA-Gene_Symbol
Caption: Filtering of Lowess normalised gene expression data in GeneSpring software identified **2**  Additional file 2HepG2 2-Way ANOVA gene lists. The table lists genes identified in HePG2 cells by 2-way ANOVA as being significantly (p < 0.05) affected by BaP concentration and exposure time  Click here for file
Genes (66): AKAP12 AKR1C1 AKR1C3 APOC1 APOC2 APOH BIRC5 BLOC1S2 C1QC CACNA1I CCL20 CCN2 CDKN1A CPA2 CPM CRY1 DAZAP2 DPYSL2 EGR1 ELOA FAIM2 FGG GCLM GDF15 GEM GPC3 GSN H2BC11 H2BC15 H3C4 H3C6 H4C2 H4C3 IER3 IGFBP1 ITGA2 ITPKB JAG1 MAFG MAK MGST1 MYL11 MYO1B NELL1 NQO1 OSGIN1 PARD3B PCNA PLEKHH1 PRH1 RELN RPS27L RPS6KA3 SCD SERPINA6 SERPINE1 SPAG16 STOM SUN1 TAF6L THBS1 TRIM24 TUBA1B TUBB6 TXNRD1 UGDH

Column: 1471-2164-7-260-S1.xls-HepG2_15k_and_6k_1_4-Unnamed_1
Caption: normalised gene expression data in GeneSpring software identified 202 and 127 cDNA clones (See **Additional file 1**)  Additional file 1MCF-7 and HepG2 BaP expression changes by 1.4-fold. The data presented in each sheet are genes with an expression ratio of > 1.4 or < 0.714 (i.e. genes with a 1.4-fold change) in at least one sample and had a Student's one-sample T-test p-value of < 0.05 in at least one sample after benzo(a)pyrene exposure. Data from the 6 K and 15 K microarrays are given for each cell line  Click here for file
Genes (60): AKAP12 AKR1C2 AKR1C3 ANKMY1 APOC1 APOC2 BIRC5 BLOC1S2 BNC2 CAVIN2 CCL20 CD1C CDKN1A CPM CRY1 E2F6 ECPAS GCLM GDF15 GEM GOLGA1 GSN H2AC7 H2BC11 H2BC15 H4C2 IER3 IGFBP1 ITGA2 ITPKB JAG1 KYNU MAK MGST1 MYO1B NELL1 NQO1 OSGIN1 PCNA POLR2E PTBP3 RBP1 RHOQ RPL21 RPS27L SERPINE1 SP3 SPP1 STOM SUN1 SYK TAF6L THBS1 TUBA1A TUBB6 TXN TXNRD1 UGDH YAE1 ZBTB38

Column: 1471-2164-7-260-S1.xls-HepG2_15k_and_6k_0_714-Unnamed_1
Genes (48): APOH AQP11 BBOX1 C4A CACNA1I CCN2 CD2AP CDKN1A CPA2 CRADD DAZAP2 DHPS DPYSL2 EGR1 ELOA FAIM2 FGG FIGN FKBP3 GDF15 GOLGA1 GPC3 H2AC7 H2BC11 H2BC15 H3C6 H4C2 H4C3 LRRC49 MAFG MYL11 MYO1B PARD3B PEG10 PLEKHH1 PTBP3 RELN RPS6KA3 SCD SERPINA6 TAF6L TAS2R20 THBS1 TRIM24 TRIM60 TRIM9 TSR1 TXNDC11

Column: 1471-2164-7-260-S1.xls-MCF7_15k_and_6k_1_4-Unnamed_1
Genes (76): ABCA5 AKR1C1 AKR1C3 ALDH1A3 ARHGAP26 BAIAP2 BAMBI BAX BCAS3 BLOC1S2 BTG2 BZW1 CCNG1 CDKN1A CEP192 CFL2 CLDN4 CPM CRADD CRBN CRY1 CYP1B1 DCAF12 DDB2 FBXO22 FTMT GARRE1 GDF15 GOLGA1 HDAC6 HOXB7 IDH1 IER3 LRRC8C LY9 MAK MAN1A1 MAT1A MBNL2 MCRS1 MGST1 NEURL1 NLRP4 NME1 NQO1 NUCLEOLIN NUDT21 OLFM3 PGD PIGF PIK3C2G PTP4A1 RASA2 RDH11 RFX3 RPS27L SAT1 SCAF8 SCFD2 SESN1 SLC3A2 SLC7A5 SNTB2 SRPRA ST3GAL1 STOM SYN2 SYNPO TIPARP TKT TRIM16 TSKU TXNRD1 USP34 ZBED4 ZSWIM5

Column: 1471-2164-7-260-S1.xls-MCF7_15k_and_6k_0_714-Unnamed_1
Genes (74): AGR2 ALCAM ALDH9A1 AREG ASNS BMP7 CA2 CAV1 CCND1 CD59 CELSR2 CEMIP CNN3 CSMD3 CTSD CUX1 CYYR1 DENND11 ELAPOR1 EMP2 ERRFI1 EXOC4 FLNA FOS GCDH GSE1 H2BC11 H3C4 H4C2 H4C3 IARS1 IGF1R IGFBP5 IRF2BP2 IRX1 KLF10 KRT17 LARGE1 LMNB1 MPC1 MSMB MTHFD2 MYB NAP1L4 NEBL NET1 NEURL1 NR2F2 PDXK PHGDH PPM1L PRSS23 RAD17 RBM3 RHOBTB3 SART3 SCD SEMA3C SHMT2 SIPA1 SLC25A25 SLC39A6 SLC7A2 SNAP23 STC1 SULT1C2 SUN1 SYTL5 TAF6L TARS1 TMSB4X TMSB4Y WWP2 ZDHHC23

Column: 1471-2164-7-260-S6.xls-RTqPCR-Gene
Caption: 6 although expression ratios were generally underestimated by the microarrays relative to the RTqPCR (**Additional file 6**)  Additional file 6RTqPCR data. Differential expression of selected genes in MCF-7 and HepG2 cells exposed to BaP measured by microarray and RTqPCR  Click here for file
Genes (9): AHR AKR1C3 BAX CDKN1A CYP1A1 CYP1B1 IER3 NQO1 PCNA

Column: 1471-2164-7-260-S4.xls-MCF7_BeP_x_1_4-Unnamed_1
Caption: microarray. In both cell lines few genes were significantly altered over 1.4-fold by BeP (**Additional file 4**)  Additional file 4MCF-7 and HepG2 BeP expression changes by 1.4-fold. The data presented in each sheet are genes with an expression ratio of > 1.4 or < 0.714 (i.e. genes with a 1.4-fold change) in at least one sample and had a p-value of < 0.05 in at least one sample after benzo(e)pyrene exposure  Click here for file
Genes (26): ARRDC1 BNIP2 COMMD4 CTPS1 EGR1 EPB41 FOS FOXJ2 GOLGA1 GRTP1 ING3 KIF1B KLF10 LAMA4 LRRK1 MCL1 NEURL1 PAK4 POGZ PUDP SLC10A2 SLC35F1 SREBF1 VAMP3 VPS26A WWP2
